Gene lists read by software from the paper's tables and supplementary files (Rummagene). Names were converted to human gene symbols, whatever the organism studied; row order is not kept.

Genes (10): NFKB2, CLTC, ALDH2, CDKN2C, FANCE, HOOK3, EGFR, BAP1, RAP1GDS1, ACSL6
Column: 1471-2407-13-563.nxml--Associated_cancer_genes
Caption: neutral LOHs (uniparental disomy), as are summarized in Figure 2 and Tables 2 and **3**  Loss of heterozygosity of the myxofibrosarcoma cell line MUG-Myx1CDKN2CBAP1RAP1GDS1ACSL6FANCEEGFRHOOK3JAK2;CD274;CD273;NFIB;PSIP2;MLLT3;CDKN2a(p14)NFKB2ALDH2CLTC

Paper: PMC4219478
